Paper: PMC12290216 (part 2 of 2)
Source: Rummagene, which extracts columns of genes from supplementary tables. Genes are given as human symbols even where the study used another organism, and not in the table's order.

Column: APJCP-26-1781-s001.xlsx-Table_S3-Unnamed_2
Genes (1772): ASMT, BIRC5, AIM2, ONECUT3, DIAPH3, MAP3K15, DDB2, H2BC15, HPDL, LMOD3, TEKT1, LGI3, SLC24A1, PIP, BRINP1, DNMT3L, KIF18A, FABP3, OTOG, TACC3, CENPF, HOXB3, SLC12A8, GRIK3, RPTN, H2AC13, BCL2A1, SNCG, CCL5, LAD1, INSM2, ZDHHC23, NKAPL, NRTN, PLEKHG4B, AOC3, PPARA, PARPBP, CDCA7L, ALDOC, ST6GALNAC2, TRIM59, SHOX2, C3, MFGE8, GALNT9, GSTM5, CENPE, PIK3R5, RMI2, CBX2, PRCD, IGFBP3, NEUROG1, ZNF738, LCNL1, GALNT16, EDA2R, MKI67, HMGB3, DNAAF1, COL4A3, H2BC5, CENPI, COLGALT1, RAC2, ROBO2, COL17A1, PCDHA8, PRPS2, ATOH7, TCF7, CKM, ANKDD1B, PPEF2, CCDC18, TNNI1, SSC4D, MYH1, STOX1, GRTP1, PIM1, PCNT, RBP3, TBX1, RXRG, HSPB6, GABRR1, ABI3, CDT1, CLCA4, PRSS56, FAM3D, FRMPD4, SLC12A1, AMIGO2, AIPL1, SPATA18, RFC5, ACOT4, KRT40, KCNH3, GABRQ, MAD2L2, CYP2C18, MAP3K19, CD300A, PUS7, SP9, ROBO3, H3C7, RAB6B, MTHFD2, NEFM, LYVE1, HELLS, SV2C, NCF2, BBS12, ALKBH2, CENPP, PRIM1, NUDT1, PCLAF, ARC, H2AC12, CCDC148, IGF2BP3, NCAPD3, BSPRY, ERCC6L, RAMP1, FANCG, LOXHD1, SASH3, ADRA2A, SLC17A7, CFD, ANK2, PCDHA3, GPR19, KLF11, RCOR2, XIRP2, RBM15, SLC12A5, ANXA8L1, CDKN2C, TRIM29, KCTD17, PARVG, REXO5, ISYNA1, OTULINL, ISOC1, ZNF98, LRFN1, CHAF1A, CHAF1B, GTSE1, SUSD2, CDH12, FANCA, INPP5D, FCGR3A, MCM5, EIF4EBP1, TFF1, OSM, KIF19, SLPI, CARMIL2, BICDL2, NUDT10, ATP13A5, DOCK11, GLRA2, PI3, SPC24, OMG, PPP1R18, ZSCAN16, LAMB1, RCC1, TP53I3, CABP1, XRCC3, FANCI, SMIM32, PRICKLE2, ZNF816-ZNF321P, STAC3, ITGA2B, CORO1A, TRIAP1, TBX20, DNAH7, NEURL1, ABCC4, BCO2, ASB9, H2BC9, MYO7B, KLHL23, UCK2, GRM1, PPM1N, SDR16C5, BBOF1, H1-5, ZNF804B, UNG, CALML3, POSTN, NRG4, HLA-DOA, ZNF385A, H4C13, LAYN, SLC35G2, C5orf34, NUP210, COL25A1, SLC39A2, GABRE, TRIM61, ZG16B, MYH7, H3C10, HHATL, IGFN1, ELSPBP1, HAUS5, CFAP65, DDX39A, ARHGAP30, TMPRSS4, CYB5R2, CHEK1, LYZ, WFDC3, MOV10L1, PRSS8, PIWIL2, HLA-DQB1, FAM169A, MASTL, FAM90A1, THBS4, LHX3, PRRG3, SEPTIN5, C3orf80, EBF4, TRPM8, SPINK4, IGDCC3, SAXO5, AZGP1, RBM11, FAM124B, TUBB, CCDC150, CLEC19A, LAMA3, DAO, HS3ST4, ZWINT, ST8SIA6, CENPH, CDH19, DBN1, TXNDC5, SLC7A3, RGS9, ZMYND19, H3C12, MCM2, PCDHA6, DNMT1, USH1G, AAK1, PCDHA10, TLCD2, H2BC3, RDH12, ADGRE2, LMOD2, HTR2C, NKAIN1, CPS1, POC1A, SEMA6C, WSCD1, ESPNL, LRR1, TMPRSS11D, TJP2, GFY, CRYGS, CCL4, LOXL1, PRR27, MAD2L1, TLX1, PCDHB15, CPAMD8, KCNF1, LAMA1, ALPL, NEURL1B, SNPH, TFAP2B, MYH11, SYT8, NT5M, IQGAP3, GUCA1B, CNFN, FAM133A, LIG1, OPN1SW, GMIP, NDC80, SOX11, KASH5, GSG1L, KRT14, TFAP2A, CD47, SLC30A8, PIF1, ARR3, BRIP1, BPIFB2, GALNT3, IGFL4, CDC25A, FIGNL2, KIAA1549L, FLG, CSF3R, LDB3, AMMECR1, HMGA2, RASGRF1, LYPD5, TFAP2C, STK35, EXOSC5, DRC2, MAL, CABP5, MELK, CHRNB3, MYL5, HEMGN, RESP18, SLC16A10, GDF10, ZNF750, RASAL3, AURKA, CENPU, PLA2G7, RAD54L, KLK11, SNCB, TNNC1, SLC39A5, CHRNA9, IL20RA, GRIK4, WNT3, MYB, GPR63, C1orf141, BFSP1, YPEL1, PIGR, H2BC13, HOXB2, SLURP1, IKZF3, SPEF1, SLC1A6, UBE2S, SLC26A8, LRRC39, ZNF367, PDE6B, MYOT, GEN1, MEX3B, SERINC4, NASP, SIRPB2, ZNF99, ELOVL7, RHO, SLFN12, JDP2, OPN1LW, TRIM47, H2BC14, PLPP2, CGAS, PRPH2, LRRIQ1, UNC13C, LIN28B, PKP1, SAPCD2, KRT16, CKS2, SLC35F4, GRK7, NPHS1, ABCD2, PCDHA1, ICAM5, DNASE1L3, RNASEH2A, MAST3, GGH, NRGN, FBXO2, EZH2, PLEK, DEPDC7, TEX14, MDFI, SPOCK3, TMEM271, MELTF, DGKE, TPBG, RPP40, KRT9, DPT, SOCS2, ADCY8, DCST2, GLYATL1, FBLN2, PFKFB2, FAM110D, CFAP99, SAMD7, AOC2, DMBX1, COX6A2, KIAA1755, NR2E3, PLK1, JAG2, FREM1, MYH2, CALB1, UBE2C, ADCY3, STPG2, IGFL1, TMEM151B, MYO1G, TONSL, GAL, RUMY4, EXO1, VANGL2, PCDHA9, RTEL1, ZNF682, KLF15, CEP131, ESM1, NCF4, RAD51AP1, CACNB3, RDM1, POLH, ST6GAL1, KLKB1, SERPINB13, C1orf116, APOD, H2BC6, RIBC2, PDE3B, LGALSL, PCDHB8, KCTD8, CHTF18, CIP2A, H4C9, F7, PITPNM3, VSNL1, GOLGA7B, SERPINB11, PCDHB2, C1QL4, MMP12, DLK2, NBPF20, PHOX2A, ELOVL4, ZNF92, RAB42, KCNK2, KIF2C, MEX3D, CFAP20DC, MCIDAS, CNGA1, DBF4, LST1, PIMREG, EDN3, TROAP, TFAP2E, CCDC172, PPP1R14A, RAB3A, RPL39L, TRIM17, UGT8, CORO6, MYCN, BYSL, TMPRSS11E, SCML2, CD5, FANCD2, GABRG1, SLC29A3, H3C6, FOXG1, HAND1, MARCO, CCNA1, PCDHA5, AUNIP, CCNB2, HBA2, LILRB3, MEF2C, GPR179, KPNA2, LCP2, KIF26A, BAIAP2L1, SLFN11, H2BC8, THBD, ANXA6, ATAT1, UCP2, CXCL14, CDC20, IMPG1, KIF20A, MPPED1, H2BC10, FUT3, GPR12, SAC3D1, MYO16, PXDNL, DCT, BRCA2, TMPRSS11B, ISM2, H3C11, CHRNA7, CENPA, KCNH4, ZNF730, SACK1C, NECTIN4, ZNF90, RAB37, TFPI2, CHODL, CCDC146, ARHGEF38, TLCD1, LCN2, ZWILCH, TTF2, MYBPC1, HTR4, SH2D4A, PTH1R, PCDH17, CD52, LRTM1, PTGFR, H4C5, H2AC20, CCL4L2, OSBP2, TMEM97, TSPAN11, NT5E, H4C4, CHRNB4, DMRT2, CHRNA6, SCN9A, RAB25, TMSB15A, ZNF850, ELF3, H4C6, PTTG1, H4C3, RHBDL1, PRDM13, DPP10, ESPL1, TBR1, MGAM, NCCRP1, RIMBP3, DTL, DNAH11, DGAT2, KLK13, ODC1, TMPRSS11A, DLL3, WDR74, PNMT, H2AC16, TLL2, GRHL3, TEX15, H2AC21, CCNB1, LDLRAP1, LRTM3, SERPINA10, EGR2, KISS1R, LMNB1, SFN, COXFA4L3, VWA7, LRRC45, SH2D3A, SMKR1, PTCHD4, GALNT8, MCM6, LIMD2, SLIT1, IL36RN, KIFC3, FCRL5, MYOZ1, DNAAF4, COL5A3, THEM6, GADD45G, SLC43A3, PABPC1L, ACTL6B, SULT2B1, AEBP1, ASF1B, NKX6-1, CYP4F3, PYCR1, GDAP1L1, IKBIP, H2BC4, POLQ, FAM163B, H2AC17, CRCT1, KIF12, EXOC3L1, PRR29, TP53I11, TNNT3, CNKSR2, TNNI2, EPHA1, ATG16L2, CACNA1H, GALNT12, C21orf58, CLIC5, HK3, HJURP, SYDE2, HACD1, SYNDIG1, MMP17, SERPINB2, NPW, FUT6, SLFN13, DEFB1, FOXM1, MYC, LRRC8E, TMIGD3, TAFA2, GALNT14, MCF2L2, CASQ1, LRIT2, SGO1, TNNI3, KCNB1, ATP11C, SERF1B, POLD1, ADRA1D, SEC14L3, LYPD1, ZNF724, USH2A, DDX1, BORA, OIP5, VASH1, PAFAH1B3, H3C3, CACNG6, CEP295NL, CPNE6, YPEL2, DCST1, COL13A1, ZDHHC22, H3C1, DCLRE1B, ANKRD29, GHRHR, LYPD3, FANCE, RTKN2, SGO2, SMR3B, ESYT3, PKN3, FMN2, JAKMIP1, GLIPR1L2, ISL2, NR1D1, CDCA3, TCF19, NFAM1, SALL1, SCAMP5, ST8SIA2, KIF23, CEND1, ALAS2, CLEC2L, NKX2-5, RACGAP1, PMEL, MTFR2, RAB39A, MYOM1, CDHR5, XRCC2, CHRNA1, E2F2, TICRR, TEKT2, HOXC4, CENPM, JPH1, CASP8, MXD3, KNL1, ADAMTS14, TRPC5, FXYD3, CXCL11, GINS2, CAPN9, TM6SF2, GNA15, TRIM58, FBP2, GSDMC, COMP, SOX4, CYTH4, NRM, CPED1, APOBEC2, ZNF732, SNX22, PAIP2B, KCNH7, ZPBP, ERFE, CDCA5, BBC3, RHEBL1, ISLR2, CCDC77, PKHD1, ARHGAP11A, PLCH2, OPTC, FAIM2, PLCXD1, CENPN, TLR6, EML2, SYK, CCDC88C, ADRA2C, TTC39C, PCDHA2, ADAMTS1, CPNE7, RDH8, ANPEP, TMC8, ESCO2, ZC3HAV1L, SPINK7, IMPDH1, NBAS, CNTLN, DMRT1, SYTL4, ENC1, HIC2, TMEM266, ZNF257, SCN11A, TCHH, APOBEC3B, SLC6A5, PDGFRA, H3C13, PGF, PRELP, VCAN, CENPL, GLYATL2, EMID1, ADGRG3, CKS1B, FOXO6, SLC17A9, RS1, H2BC11, H2AC4, APLN, TERT, WFIKKN2, CDC6, SNAP25, BCL11A, TK1, PRAME, PCK1, KCNN1, TMEM215, GABRR3, ULBP2, ABI3BP, S100A7, PPARGC1B, BMPER, TP73, SLC44A5, ENDOU, CHRNA4, LRTM2, PLIN2, CENPW, TMSB15B, MYOCD, MBNL3, PLPPR3, TYMS, CACNA1A, LBHD1, CCNE2, POLE, KLHL41, ATP6V0D2, DRD4, SKA3, LAMA5, DUSP2, KIF14, F2RL2, MYCL, GLUL, STK17B, MMP11, TMEM233, SLC37A2, LPAR2, SERPINA3, COL26A1, SACK1D, TJP3, MB, SLC6A1, IGFBP5, H2BC7, ISG20, ME3, PPP3CC, ARHGEF39, EYA4, WDHD1, GNG4, NKX3-2, RP1, CNPY1, ANKRD37, E2F3, IQSEC3, RASSF2, EREG, OPRD1, TNNC2, DOCK2, PCDHB5, DRD1, BARD1, COL6A3, TPRX1, FSCN2, ARHGAP11B, ZBBX, TMEM123, CXCR4, CENPV, CADM2, PRC1, CHI3L1, CDC20B, ZNF486, MSX1, TMEM221, PHF19, ACTN2, MID2, SOX7, NFE2L3, GAS2L3, HAUS8, TMSB10, RFC4, CHEK2, UBAP1L, CFAP221, DPP4, CALY, MATK, KRT17, CDH24, NAT16, SHISA2, NECAB1, ABCA6, H2AC14, H3C8, NRAP, SMC6, CCL3, FN1, KCNV2, TRNP1, NOL4, TMSB4X, SMC4, MCTP1, ACAN, CXCL17, CDCA4, SCARA5, FCGBP, RUMY3, DNAH2, MAPK15, KIF20B, GNAT1, ANO2, LHFPL5, SHISA9, MCM4, CCKBR, ANKRD65, UNC119, GPR37L1, KLK5, AGR2, GRM3, TEX30, WDFY4, TRDN, TRAF5, SPSB4, CHRNA5, NRL, HELT, SLC7A2, SNTG1, TGFBR1, LIFR, SLC17A6, IGF2BP1, CNGB1, ITPR3, IER5, EVC, NMU, NOS2, CNIH2, KIFC1, ANKRD22, MYBL2, MYL2, FAM25A, PKDCC, PRSS23, ABCC6, TMEM132E, CD19, MCHR1, GPD1, PHLPP2, DEK, PRDM1, ANKRD33, CLDN11, MEIOB, PCDHGB1, GRIN1, COL4A1, NCAPG2, PCDHA7, CRISP3, RIPPLY3, ARL4C, CKAP2L, CEP55, MCM3, ADH7, EIF4E1B, STIL, SDK2, SLC66A3, H4C12, ACTA1, KIF11, PODXL, HMGB2, MAML3, CRLF1, CCNE1, GPX7, TNFRSF10C, CHRND, KRT15, UBE2T, TEAD4, FABP12, SMIM40, GIPC3, DSG1, FANCB, RAD51, CENPO, KRT19, FBXO43, ROBO4, ZNF385C, CCM2L, RAC3, NTM, NCAN, ZNF69, AKAP5, PPP4R4, CACNG4, HES6, EPGN, KIF24, HPD, SKA1, COL28A1, PCDH15, AURKB, HTR5A, ELMOD1, ALDH3B2, HHEX, CDCA8, ACLY, CMTM1, IRX2, MIS18BP1, PABPC4L, APOA1, ARHGAP10, TPH1, SMIM36, OLFM3, PRKCB, SLC35G5, CIB2, SPSB2, HCN2, ATAD5, ANXA2R, NLRP11, GPR26, IER5L, C18orf54, ARHGAP9, NBEAL2, FST, IDH2, CCK, H1-3, HMX3, XKR9, ZBTB16, FTCD, ESR2, OR5P3, ESRRB, SMC2, IL3RA, WDR76, MYL11, HNF4A, ORC1, PLK4, ZNF311, ADAM12, DRC3, SEMA5B, POLR2J2, HAPLN1, MTUS2, NALF2, MYBPH, RUMY2, FAM111B, SLC6A6, ABHD3, TUBA4B, CDKN2A, SLC35F3, H2AC11, REEP6, PDZK1IP1, GPR143, RBP7, BMP3, SGIP1, SERPINI1, DDC, JPT2, ATAD2, GUCY2F, GATA5, ABCA10, DYNC1I1, KCNS2, NOTUM, ENO2, CACNG3, BHLHE41, DRAXIN, DUOX2, MRGPRE, CACNA1I, FBP1, PTPN7, CENPK, SLC4A7, APOBR, SCN2B, BEND3, GPR27, NUDT11, DYNC2I2, BTG3, E2F8, CLUL1, RRM2, RCC2, SPIN4, PHF24, SPC25, LRRC53, PIWIL1, INHBB, GATA4, RGS9BP, CKAP2, CABP7, NFIX, CALML5, CCDC138, TMEFF1, SLC49A3, ENTPD3, GNGT1, KEL, VAX1, TRPM1, POLE2, FXYD5, ANLN, TSBP1, ASPM, ANK3, QRFPR, G6PC2, UHRF1, S100A14, ZNF215, SHB, EPAS1, SP5, GPR15LG, CCDC60, FJX1, FAAH2, GOLGA8K, TYROBP, SCEL, TRIP13, NDST4, TREM2, ALDH3A1, KCNT1, OVCH2, KRT76, NTN3, SNAI1, GRK1, CCDC39, POTEF, TRIM54, FFAR4, GPR160, DMD, LDLRAD3, PVALB, PLAU, LRRC2, STEAP1B, HBB, NOP56, PMAIP1, KCNA1, CASP6, HSD11B2, KLK1, SERTM1, GPR65, GUCA1A, CDC45, CHRNA2, TMEM40, RTL5, LRRC14B, H1-4, GRM4, LRRC10B, CATSPER2, TGM1, KNTC1, GNB1, CXCL2, CERS3, H2BC12, PRSS33, CCDC13, FEV, H1-1, NKX3-1, AKAP13, CARTPT, H2BC18, GRM8, PLCD4, FOXN4, GPC2, CYP4F12, TIGD4, SSBP4, NXPH1, STATH, TBXT, HMGA1, PRR11, SPAG5, BEST1, ZNF300, H4C11, TAFA3, NEK2, PPP1R1A, CLXN, PRPH, GPC5, SVBP, NEIL3, CRACR2A, NEFL, KRTDAP, CACNA2D4, MYL1, PCP4, UGT3A2, SUSD3, MEOX1, FAAP24, CDH1, MMP9, EME1, CDCA2, CH25H, CRYBA2, DOC2A, HASPIN, CDK1, KCNT2, NUF2, IAH1, REC8, KIAA2012, NT5DC2, HCN1, EHF, KRT7, STMN1, TCF15, CDS1, H2AC8, ACSBG1, H4C1, KLK12, RGR, SDS, TMT1B, ROBO1, CARD9, APOC1, GPR88, RGS10, CEP72, SLC6A3, BBS9, TAF1L, PPAT, CDCA7, GABRB2, TREM1, GSTT2B, SPRR1A, TPX2, COL4A4, RP9, MNX1, SHCBP1, CORO2A, HDAC2, CHI3L2, DRC11, CCDC74A, LZTS3, UBTD1, DEUP1, BUB1B, PRR18, HAS2, DCC, FBN3, MLANA, CRACD, TIMP3, RASIP1, NANOS1, CLCNKA, PLA2G5, OLAH, LOXL4, LIN9, CTXN1, HAUS1, HSD17B2, C7orf33, ACHE, CCNF, ULBP3, SPRR2B, PCDHA4, CHST8, GNG13, H2BC17, FBL, SLC38A3, RAD18, BHMT, RTBDN, HBA1, MTHFD1, MCM7, CDR2, TOP2A, GAP43, GCK, DEPDC1B, GRIN2D, CTCFL, SSTR2, TCAP, FOXF2, RIMS2, ALK, TNNT1, PCP4L1, CCNO, DMC1, NPAS4, H2AC15, CHIT1, CARHSP1, USP49, EBF3, SH3TC2, PARD6G, TMEM121B, GLB1L2, ANGPT2, SPN, CCDC33, MEX3A, DSC3, KIF15, NCAPG, SLN, ADA, MT1M, KLHL34, C7, FCAR, SLBP, RPH3A, ORC6, STRA6, SOWAHD, MPP4, SLCO5A1, CDC25C, CHRNE, DEPDC1, HTR6, CREB3L4, SAG, KCNJ14, YJEFN3, CSRP3, NCAPH, VPS37C, PPBP, GALNT17, HOXB7, CPSF3, MAPK12, PCDHB3, SERTAD4, WLS, ANKRD20A1, MCM10, CPXM1, IL4I1, VGLL3, MUC21, PXMP2, H1-2, CEP152, KIF4A, DSCC1, ENTPD8, DISC1, CCDC74B, CALB2, DNA2, ALDH1B1, ZAP70, ZNF556, KRT78, ASGR1, SPOCD1, DHFR, PHETA2, ITGAX, EMILIN3, GBP5, IL18, RSPO1, SPON2, CTPS1, TLCD5, HMMR, PDE4DIP, TMPO, SLC39A4, H2BC26, KCNH1, KNSTRN, TNFRSF10B, NTNG1, EDA, RP1L1, OR5P2, MT1G, LMO3, SH3BP4, PLEKHG2, NCEH1, PLS1, KCNA3, TFAP4, HAPLN3, RBKS, IGFBPL1, EYA2, NR2C2AP, KRT6B, SLC38A5, MND1, TDRD7, PLEKHD1, UNCX, H4C8, CILP2, SPHKAP, SPEM2, OR6B3, EEF1B2, CCDC8, RNF17, CAPNS2, CERCAM, TFF3, TBX3, CCDC141, KCNJ10, SLC18A3, SYNPO2, PDE6A, KRT5, RASGEF1C, E2F7, BUB1, BAX, UBE2QL1, PRIM2, ATP1A4, SOWAHB, MFNG, LMX1A, SPA17, TTK, KCNG3, CES3, AKR1B10, ABCG4, BCAN, PROKR1, SPEM3, MUC7, ATP1B2, TNFRSF13C, TBC1D4, AEN, GINS4, RUMY1, GMNN, TTN, HAND2, WEE1, WSCD2, GRM2, ZNF888, CLIC3, PCDHB11, ARHGAP15, PTH2R, BARX2, SLC6A13, E2F1, HTR1A, CFAP96, PRLR, TRPC3, SLC25A41, SLC1A5, CLDN17, GINS1, PBK, PADI2, KCNQ5, HCN3, VSX1, GJB6, RBP4, F2R, C1QL2, NFASC, ARHGAP28, NINL, MDK, C7orf57, ZNF208, CCDC188, HROB, GABARAPL1, KCP, KCNK5, CA14, MSH6, LBR, CEACAM6, SIX6, CCHCR1, NEUROD2, KCTD19, IGF1, COX7A1, H3C2, ALOX5, DLGAP5, LMTK3, STK32B, EMX1, ROM1, BST1, VASH2, MAP1LC3A, TMEM44, ZNF726, BMP8B, ITPRIPL1, HUNK, NTN5, ZNF467, ZNF679, P2RY2, TMEM229A, JPT1, KCNS3, MYPN, FGFBP1, CACNA1B, ASIC1, LRRC38, TRPV4, IGFBP2, THSD7B, SYCE2, KIF18B, TEDC2, PAX5, NPM3, MPP3, PRKX, FBXO5, PLXNA3, SCNN1A, ZNF878, HS3ST1, C6orf58, ENAH, SMIM24, PIDD1, KRT222, MYBPC2, SBSN, NUP62CL, LRRC55, ZNF695, PEBP4, TUBB3, KRT1, SYT2, DERL3, PLAC9, ZNF492, BACH2, TMEM196, NXNL1, GOLGA8H, ALDH1A1, CDKN3, SEMA7A, PCP2, SHD, GPC3, RHCG, TRIM71, ASPDH, LHX5, DHRS11, KCNJ9, CFTR, PTPRC, CAD, NNAT, RFC2, CCS, TDP1, INSM1, SINHCAF, RHOH, ABCA4, SHISA3, WFDC10B, TCIRG1, CALML6, SLC75A1, LOC102724652, GJB3, ZNF114, CAMK2A, MMS22L, GSC, ZBTB8B, RGS11, VXN, GPR137B, PBX4, PDE6G, CACNG7, ZNF681, RECQL4, RADIL, ADH1B, DMBT1, CABP4, DCHS1, CLVS2, PKD2L1, MTCL3, SOX10, DES, SLC32A1, GJC1, FBXO10, TSPAN18, FREM3, CPAP, SGCD, RFC3, MMP1
